Paper: PMC7399765
Gene lists read by software from the paper's tables and supplementary files (Rummagene). Names were converted to human gene symbols, whatever the organism studied; row order is not kept.

Column: ECAM2020-4517483.nxml--Symbol
Caption: JPFR could affect the expression of some metastasis- and growth-related genes and proteins. In **Table 2**  Intersection genes between JPFR and intestinal cancer targetsPGRPTGS1ARCHEK1CHRM3ADH1BPPARGGSK3BIKBKBBCL2CASP3MAPK8CYP3A4CYP1A1ICAM1SELEVCAM1ALOX5GSTP1AHRGSTM1EGFRVEGFACCND1FOSCASP9PLAURB1IL6TP63NFKBIACASP8HIF1AERBB2CAV1MYCBIRC5DUOX2NOS3HSPB1CCNB1NFE2L2NQO1PARP1CRPRASSF1IGF2ERBB3TIMP1MDM2PCNAMCL1CYCSCD44
Genes (54): NFKBIA RB1 FOS VEGFA VCAM1 CHRM3 GSK3B CRP AR PGR NQO1 ERBB2 PLAU ALOX5 NFE2L2 DUOX2 PCNA TIMP1 CASP8 CYP1A1 CYCS BCL2 NOS3 CASP9 MCL1 SELE MAPK8 RASSF1 IL6 IKBKB GSTP1 PARP1 HSPB1 CYP3A4 EGFR PPARG CHEK1 HIF1A CCND1 CASP3 ICAM1 IGF2 AHR BIRC5 CD44 ADH1B MYC CCNB1 GSTM1 CAV1 PTGS1 ERBB3 MDM2 TP63
